Paper: PMC4721115
Source: Rummagene, which extracts columns of genes from supplementary tables. Genes are given as human symbols even where the study used another organism, and not in the table's order.

Column: 13148_2016_171_MOESM1_ESM.xlsx-SOM_Table_7-Gene_Symbol
Genes (78): TMEM240 RGMA HIVEP3 SMAD9 GTF2H4 CDKL5 RNF39 ADCY4 EHMT2 TNFAIP8 MYT1L PTPRN2 PRDM8 PRSS22 CATSPER4 ANXA5 HLA-DQB1 UBD GET1 RIC3 CYP2W1 HSPB6 BDKRB2 FOXG1 SORD FOXK1 CFAP46 SFRP2 REEP4 GADL1 PNLDC1 HOXA5 LRRC2 SEPTIN9 POU2AF1 HLA-G KCTD12 HTR2A CCNA1 TNFAIP2 ADPRHL1 DDR1 MAML2 HLA-DQA2 NUDT12 HLA-DRB1 TNXB KLF11 STK32C S100A6 BAG6 RFPL3 SIAH3 TRAPPC9 BEGAIN HLA-DMA RADIL KRT3 TBCD PCGF3 TRIM15 CDH13 RPS6KA2 ZFYVE28 FRMD4A ZFAND2A SRPK3 BRSK2 TEX29 RPTOR SH3PXD2B SLC17A7 PIWIL2 PDE4D ADGRD1 DSCAML1 ZNF19 NCOR2

Column: 13148_2016_171_MOESM1_ESM.xlsx-SOM_Table_8-Gene_Symbol
Genes (78): MRGPRF NCOR2 CPLX2 MUC21 DSCAML1 BCL7A DEFB1 PNLDC1 HLA-DQA2 CCNA1 CATSPER4 RADIL PCGF3 SRPK3 LRRC2 DDO MOG NPAS4 KCTD12 ADGRD1 FRMD4A SORD TRAPPC9 BAG6 REEP4 KCNJ15 ZFYVE28 IFNGR2 S100P NUDT12 CYP2W1 SH2B2 HIVEP3 TNFAIP2 CREB5 CDKL5 KLF11 ZFAND2A CACNB2 BDKRB2 GET1 DDR1 ZNF19 GRB7 MAL2 BRSK2 STK32C GALNT2 TBCD RGMA HSPB6 TRIM27 HLA-C TCF19 UBD STOX2 MGAT5B BFSP2 PDCL2 SIAH3 KCNE5 RIC3 MC4R TNXB WIPI2 RNF39 RFPL3 FOXK1 CMYA5 RPS6KA2 PDE4D CDH13 HOXA5 SH3PXD2B CFAP46 OAT GADL1 HLA-DQB1

Column: 13148_2016_171_MOESM1_ESM.xlsx-SOM_Table_9-Gene_Symbol
Genes (58): PITPNC1 MOG STOX2 BCL7A MC4R HLA-DQB1 SLC38A4 DSCAML1 MRGPRF RNF39 ERICH1 IFNGR2 HOXA5 OAT TRPM5 CCNA1 CAPN2 WIPI2 UBE2QL1 MPIG6B PCGF3 FGF8 ELFN1 TRAPPC9 FOXK1 ZFYVE28 ADGRD1 TCF19 ADGRB1 NUDT12 RPH3AL GALNT2 HLA-B BRSK2 SUCLA2 GSTM5 TNFAIP2 HLA-DQA2 DEFB1 HLA-C CYP27C1 CYP2W1 VARS1 KCTD12 STK32C BFSP2 KLF6 SLC7A5 MAGEE2 RPS6KA2 SORD TNXB IGF2BP1 FRMD4A NPAS4 SH2B2 VKORC1L1 BAG6

Column: 13148_2016_171_MOESM1_ESM.xlsx-SOM_Table_10-Gene_Symbol
Genes (32): PPP2R2D FGFR2 HTR2A S100A6 PITPNC1 RAET1L GSTM5 CDK16 PIWIL1 TNFRSF11A DOK6 B3GALT4 SLC9D1 SH3TC1 TNFAIP8 GADL1 STK32C KCNMB3 ADCY4 TMEM72 PTPRN2 NPAS4 MAD1L1 SPEF2 HLA-DRB1 SLC1A3 CAMTA1 DDR1 MAGEE2 KRT3 ZNF264 C11orf87

Column: 13148_2016_171_MOESM1_ESM.xlsx-SOM_Table_22-Gene
Genes (7): RPLP0 NCBP2 GAPDH CYC1 ATP5F1B UBC TBP
